Paper: PMC5493128
Source: Rummagene, which extracts columns of genes from supplementary tables. Genes are given as human symbols even where the study used another organism, and not in the table's order.

Column: 13075_2017_Article_1336.nxml--Upstream_regulators
Caption: included several proteins associated with the inflammatory response (p = 2.75 × 10–5) (Fig. **4**)  Analysis of upstream regulators of interactome networks generated from protein changes between Stages I (SI) and II (SII) in either responders or non-responders to ACI were identified using Ingenuity Pathway Analysis softwareNon-respondersDYSFMYCCOL9A1Beta-estradiolLipopolysaccharideDihydrotestosteroneHRASKRASSMARCB1RespondersFLI1S-adenosylhomocysteineSCXTgf beta (group)ENTPD5MKXGATA4NilotinibTBX5
Genes (12): COL9A1, DYSF, ENTPD5, FLI1, GATA4, HRAS, KRAS, MKX, MYC, SCX, SMARCB1, TBX5
